Paper: PMC11615365 (part 1 of 2)
Source: Rummagene, which extracts columns of genes from supplementary tables. Genes are given as human symbols even where the study used another organism, and not in the table's order.

Column: 41467_2024_54246_MOESM3_ESM.xlsx-Numb_Low_vs_High-geneSymbol
Genes (1499): RYR3, SOX15, FOXA3, WDR77, FBP1, NUAK2, SCHIP1, DIO3, BIRC2, KLK7, KCNA7, CIB2, MEIOC, ISL1, MEF2C, SLC6A17, NOS1, SOX2, VILL, RPL29, VDAC1, PLA2R1, CTSH, AKAP12, FRRS1L, ZNF208, G0S2, PCDHB11, GMFG, CFAP74, NFATC4, GNAL, FAM221A, ABCC2, SEMA6B, SPATA6L, DCBLD2, TMEM130, ACSS3, MAGEA1, ETV1, SLC9A4, RASGRP4, INPP5D, YPEL4, EIF4B, GPC2, MESP2, RCAN2, BTNL9, NR5A2, POU6F2, MYO1G, SPMIP8, NDST3, HOXC13, PAQR9, SNX31, ADORA1, PWP2, CXCL5, KIAA1614, MME, ZNF821, NES, RUBCN, PIK3C2B, TEKT2, CLCA4, FSTL5, TENM3, LGR6, SLC25A16, TM7SF3, MCTP1, PLIN4, CLSTN1, RDH12, MAGED4, HES2, PPP2R5B, CCN5, FAM120C, KCP, TAS2R10, FAAH2, PRKN, PTPN14, UCHL1, DRAM2, SGPP1, KCNN3, FGF5, GVQW3, PIGZ, POPDC1, MARCHF4, HABP4, ATP8A2, PMEL, CELF5, TAS2R30, TMEM169, WDTC1, ALOXE3, IDH1, CHRD, CPZ, PPP1R18, ADGRL3, FHL1, CFAP20DC, LHFPL2, DCAF8L2, LMTK1, ELOVL4, SLAMF7, RGS20, TIGAR, C4BPB, SLC9A9, GLB1L3, S100A1, KSR1, MAP4K4, RIPOR2, FOXL2NB, KCTD7, SVEP1, NAGA, PLEKHS1, CRAT, SYTL5, TEX15, WNT4, SEMA3A, HOXC11, KCNQ5, VNN1, PDE10A, RETSAT, SLC25A52, NLGN2, CD274, PNPLA4, MDC1, CXCL17, DYNC2H1, FSIP2, AGR2, GPC5, SCN4B, SLC16A2, PDGFRA, MYPN, JPH4, TNFSF12, PRKCE, GAGE12F, ZDHHC11, PLAC9, GAN, BEX1, CHSY3, FAM184A, PPM1J, VGF, TCP11L1, TBX15, SYT11, CKMT1B, CDH26, LPCAT3, OXTR, FNDC5, ATP13A4, ADGRF3, ZNF266, TGFB2, DCLK1, CLHC1, TBX2, CDKL5, NPY4R, CRMP1, ABCA8, STK32A, CNIH2, MTARC1, AKR1C3, MMP3, NAV3, ZFPM2, HPSE, ZFAND4, MAP2, RESF1, TCEA3, DNAH6, RRAD, TM4SF18, ST3GAL3, USP6, CCNI2, GRPR, RAB6D, AKAP19, RBM47, NEB, RIMS3, SPIN4, DYSF, SLC38A5, COL6A2, KIF4B, WBP2NL, KIRREL3, DDX11, PRICKLE2, CLEC2B, CCDC30, NRXN3, RHBDL2, VSNL1, AFDN, RAMP1, RGS7, CYP7B1, OPRK1, CIMAP1C, BPIFB1, DRAXIN, C5AR2, CDC25B, PHF13, DHDH, PPM1E, CHD5, DSG1, SLC24A4, LAYN, CDSN, SYTL3, DCUN1D5, PLEKHG4B, CFP, HS6ST3, CACNA1A, HCLS1, OLFML3, CD74, BCORL1, DSCAM, QRFPR, CLIC4, PSG4, NPY1R, SLC4A9, RPL3, SLC47A2, CPE, SERPINA3, TMOD4, QKI, COL26A1, ASS1, ENHO, CST2, ADGRA2, SETSIP, ALDOC, DLX2, HNRNPA1L3, KLHL35, FNDC4, ZFP42, SOX6, STC2, SLC19A2, CGNL1, TENT5C, ATP11A, ESR2, DENND2A, MPP4, ARGFX, DSC2, C8orf33, GFPT2, MACF1, IQGAP2, ZNF660, CXCL1, C2, GNMT, AFAP1L1, G6PC1, NLGN1, GPR162, RAG1, ITGB3, PCDHGA3, MAP4K1, C18orf54, ACP3, CHST6, RGS2, PLCD4, BMP3, CD96, OVGP1, ALDH3A1, MB, NOX4, RCSD1, PDE11A, DPYSL5, FRG2C, RAPGEF1, TMPRSS3, TRAM2, CLEC12A, GALNT6, RPL39L, ASRGL1, PDE8B, SERPIND1, POPDC3, KIAA1958, NXPH2, OR13A1, ME3, TTC6, AKAP7, ZNF727, BCAS1, PIK3R3, TMEM200A, RPL6, ZFHX4, SLC6A20, LRP2, PEBP1, KRT6A, FAM219B, CACNA1D, EFEMP2, CCDC74A, ZNF534, FBXO39, ASAP3, CTAGE1, CEACAM5, HOPX, SH2D2A, CCL28, MAST1, WSCD2, TRIAP1, TICAM2, PGAM4, GLIPR2, SOX21, TRPC1, IER3, MET, TNNT2, PPP2CB, TMC7, SIGLEC15, FKBP1C, PRSS41, SV2A, MGP, STAT4, LAMC3, SDR9C7, FABP6, GJA5, HPS5, ADAMTS3, AGT, HECW2, MAML3, DRP2, TRAK1, CIMIP5, RASSF4, THSD1, DNAJB13, IAPP, LNX1, ATP8B2, VNN2, HAP1, ITPR1, SLC34A2, KLHDC9, DMRT2, USP14, MMP11, TNFRSF25, PADI3, MTTP, MMP16, FGD1, LMNTD1, MNMIP1, HTR2C, USP51, DHRS2, CCDC122, SLC30A4, GRM8, DDIT4L, GPM6A, ADAMTSL3, SIX3, TENM4, BST1, DHRS4, APOBEC3A, PRR16, CCDC74B, LAT2, MS4A10, CNKSR2, NAV1, TMPRSS4, KCTD12, DEMA1, SHROOM4, ZNF662, IFI44, HEYL, GRK7, CBLN2, SLC10A4, ZNF98, LRRC34, OR8A1, FAM13A, H2BC1, BAALC, FLNC, NXPH3, MYH10, CNRIP1, PID1, PPP1R14D, MGST1, RASGRP2, PCDHGA2, TBC1D30, ROS1, TIAM2, GPR173, SCARF2, ZG16B, ZNF737, TMBIM6, PCDHGA5, MAGEA9, VANGL2, FZD10, WWTR1, SZT2, HOXD10, CERS3, RAB6C, CD6, NR4A3, TNF, KCNJ2, FAM131A, RAPGEFL1, MYO1F, TRPC3, CD200, CASP10, CLDN11, ZMYND12, THSD7A, IGSF10, ANG, CXADR, COL11A1, CPA4, TMEM255A, CA2, HPCAL4, PCDHB14, GJC2, MAB21L3, BTG2, ASH2L, COL8A1, FAM171A1, EEF1AKMT4, WNT16, APBB2, PCDHGB3, ZXDB, SPATA18, ADGRE2, SLC68A1, ST3GAL6, NR6A1, CDH18, RPL4, ART4, DNAJC12, TRIM71, ZNF385B, ADRB2, GCHFR, KCNH4, LAT, PRUNE2, RHOU, TUBA3C, RASGRF2, PADI1, SPTSSB, LRRC75A, CHRNB1, ETFA, KCNG3, COL6A3, TUBA4B, SPEG, COXFA4L3, WDR72, MS4A4A, RHEBL1, ENPP2, SGMS2, SLC35C1, IFI44L, ZNF586, TNFAIP3, GLI3, ASTN1, ZSCAN12, SLC43A1, ZNF679, SLC27A5, DPH3, WDR3, SLC6A14, RARB, C12orf75, CCT6B, ZC3H6, P3H3, WFDC2, PSG5, WFDC13, HMSD, UPK1A, FMNL3, WHAMM, TTYH1, ZHX1, RPS26, RFESD, PTPRM, LRRD1, ARMCX2, SRPX2, PPIAL4G, SLC4A8, TCEAL8, PLCH2, HAPLN3, GDPD2, HTR1D, NCSTN, LYNX1, SLCO5A1, GRIK5, IL1RN, ADRA1A, PLEKHH2, GPR75, INSYN1, THBS2, H3C12, FABP4, MAP3K5, AMOTL2, SERPINA1, GTSF1, SPATA12, IGSF5, TSPYL6, CHRDL1, ATP8B1, ACSL5, CAP2, MSMB, CATSPERZ, UNC80, SLC7A11, RNF145, CCN2, CFAP46, IGSF6, ERMP1, KBTBD3, RND2, LYZ, C1QL4, VASH2, H3-5, TG, FGFR3, MAGEA12, DOC2A, IRF4, MYCBPAP, PLEKHG5, C5orf63, ATRNL1, ST3GAL5, PHACTR1, ANK2, SEMA6A, NACA2, TCF7, BFSP1, ESAM, RAB3B, SCN2A, TGFB1I1, SEMA4D, MKX, AVPI1, S100A7, CCN1, SRSF12, FGD3, ZNF480, AKR1C1, AQP1, JAKMIP2, MMP19, DSC1, RBP1, BMX, CCBE1, PRSS35, SCML2, GIPC2, ECM1, TFDP3, SEPTIN14, BRPF1, CDK3, NDRG1, PDIA2, H3-7, RUNX1T1, ZNF556, BRDT, RGPD3, ABCA3, ANKRD34B, LEMD1, ST8SIA1, GPRASP2, ARMCX1, SLC1A4, MT1G, NR1H3, NEGR1, CYBRD1, LYN, NADSYN1, KDM4D, PRSS23, YBX2, GXYLT2, C11orf71, IFTAP, KCNH5, THEM6, TPM2, ILDR2, SELENON, GAS6, PEA15, ABCA6, ZBTB1, ZNF816, MAP1A, CD38, SH2D3C, PEX5L, CCR1, PAK3, TFDP2, THSD7B, PTCHD3, EXOC3L4, LRRN4CL, RFLNA, PYROXD1, POLN, TUBB8, BCL2L14, MLLT11, LRG1, KLK5, ADAM12, TCN2, SAA1, NYAP1, ACSM6, MSI1, CNN1, C1QTNF1, MXRA8, FAM43B, CACNA2D4, JAM2, KCNH1, HTRA3, SLC47A1, GULP1, NAALADL2, PDLIM3, PTGER3, MAST2, PPP1R14C, TUBB2A, ZNF835, DNAH17, IL15, COBL, ZNF91, PTPRZ1, TAL1, SP140, HSPA6, TAF1L, SLC2A9, PBX3, YIPF7, AOC3, GATM, ASIC2, CAND2, GFRA2, DDAH2, TNFRSF11B, ARHGAP31, ACP5, TMEM25, ELL3, ARHGEF37, CELSR2, MBD1, GPR78, TBXAS1, COL9A1, SESN1, CITED2, LGALS4, F2R, PPP1R3B, SLC29A3, CCDC71L, SEMA3D, PDE4D, DDOST, SLC8B1, PRRT2, SULT2A1, CRTC3, KCNJ5, TGM2, MUC20, CHST7, ZDHHC11B, SLC17A7, TRPC4, CLSTN2, VWA3B, RTBDN, SPATA31H1, ZNF100, DAND5, DIRAS3, SERAC1, PSMB9, CFAP44, GABRP, CYP27A1, TCEAL2, FBXO44, ACOT7, AEBP1, IGDCC4, PLGRKT, MGAT4C, AP1S2, SLC29A4, RAD51AP2, SH2D5, MC1R, TF, E2F3, ZNF888, SLC13A5, FAM174A, EFHB, ADAM11, IL1RAPL1, BRSK1, OGDHL, EFEMP1, CREG2, FIBCD1, VCAN, DCHS2, DAAM2, PCDHGA6, FGFR1, BACH2, PER3, REEP2, HKDC1, MICAL1, KRT6C, TMSB15A, SLC25A3, TECTA, MRPS35, SLC13A3, APBB1IP, LSP1, CHP2, SULT4A1, GPR146, GPAT3, SAMD14, CREB3L3, LURAP1, TP53AIP1, BAG1, SAMSN1, RAET1L, WFDC1, CTSE, GJA3, APBB1, IL32, ERVMER34-1, GLUD2, MAD2L2, COL1A1, DACT3, KCNMA1, IHO1, PLK2, LINGO2, LPA, FSD1, CCHCR1, ZNF578, SPRR2D, LPL, HRK, NOD2, DUSP2, CDH17, MELTF, MFSD12, AFF3, CERS4, SHF, ARSD, ITGB8, ZBTB7C, SBSN, NRK, DBI, MAP1B, VOPP1, CIART, FAM171A2, UBE2L5, IQCJ-SCHIP1, UQCRHL, KIF5A, SLC38A3, MRAS, TSPAN11, MAGEF1, VXN, PIMREG, ABLIM3, AKR1C2, IGF1, GALNT16, GCNA, BOC, WDR17, CCL27, GPR63, TNFRSF19, WIPF3, FAM124A, TESMIN, SEPTIN11, GPR150, BCL6, FLG2, CD40, PCP4L1, LYPD3, GAGE10, EPB41L4A, GNPNAT1, FSTL4, KLRK1, PCDHGB4, KIF17, PCDHA12, PCYT1B, TCAIM, ROPN1, PCDHGA8, RGPD8, NBEAL1, KIAA1328, ELMOD1, CNTNAP2, CXCR4, SRL, FAXC, TBCEL-TECTA, TMEM145, STS, CEMIP, ZC3H11B, AEN, PPM1N, ZMYND10, NPFFR2, KALRN, RGS4, NCAM2, RGMA, CENPS-CORT, ERBB4, KIAA1755, STK32B, STKLD1, SPTBN4, RPEL1, SCN9A, PCDHB2, MFSD2B, STAT6, TMEFF2, SLFN12L, SLC30A2, GAREM2, CLIP4, CDH7, LYST, CXCL8, NRG2, ABCC5, IRF8, SLC16A7, CP, CRB2, IRF7, GGT1, TBC1D32, NRXN1, HOXA13, SLC16A6, IFI27, TMEM74, POMT1, TOB1, BCL9, TMT1A, LGI2, AMZ1, EVA1A, CAMK4, ACSL6, IFI6, SLC51A, CALB1, ZNF675, FLT1, ZC4H2, TEX30, CCDC144A, PLA2G2A, KIF3C, ATP5PB, IL10RA, RGS14, STRA6, POU4F1, GPX2, VSTM4, MICU3, SIGLEC6, DMGDH, MCUB, CPNE2, FOXA1, CALB2, UBXN10, EEIG2, CES3, SYT8, TNNT1, FADS2, CMKLR2, MDH1B, ELOVL2, GNAZ, CORO1A, S100A5, SLC30A8, MOSPD1, INCA1, SMARCD3, POU3F1, B4GALNT1, TMEFF1, SLC6A1, GFAP, GRIA1, RNF17, C2orf81, SGIP1, MAP3K15, NIBAN1, IL11, GDF9, MORN3, MEX3B, FAM167A, COLEC12, ACTN2, ACER1, SERPINB7, MOXD1, VAMP5, GSTM3, NRCAM, PKD2, MEST, PCDHGA10, CABYR, ST6GALNAC3, SMO, ANGPT4, ASIC1, CFAP58, CDO1, ADAMTS12, CYP1B1, TM4SF1, COL16A1, PRLR, SYN3, MXRA5, FN1, GGT6, CAPZB, APLN, ARMH4, SHISA9, GSN, HUNK, MYH7B, MEGF11, MYO15B, BEX2, TMEM163, ISG20, STAG3, KIF9, KIF1A, GALM, PDZD4, PRCP, TCF24, GAPDH, MFAP5, PCDHAC1, MYH15, FHAD1, HLA-G, HEPHL1, HTRA1, SHROOM3, B4GALNT2, LRAT, FKBP1B, MMAB, ROBO2, DPYSL2, SYCP2L, ODAD4, FOXP2, FDXACB1, CAPN6, FYN, ACTBL2, GPR176, GREP1, IL12RB2, ANKRD20A1, ZFP30, IL33, ANKRD30B, MOGAT1, C1orf74, CCDC8, RPL12, AS3MT, CREBL2, TWF1, TNC, ZNF304, GPD1L, HS3ST3B1, NRXN2, CCDC163, PLPP3, TMEM221, CYP4B1, KIF1B, GNAI1, CDH13, RTKN, NAV2, CREB5, ACVR1C, DUSP9, RAC3, RGCC, PURG, ST8SIA6, ADAMTS19, PCDHGA1, POU2F2, LAMA4, RAB7B, TENM2, LRRN4, SRR, SRPX, SERPINB10, GUCY1A2, LIMD2, FAM241B, TMC4, GPRASP1, TEK, FAM162A, TMEM132B, BCL2L1, INKA2, PLPP7, CPS1, ONECUT3, STK31, NLRP3, SIK1, EFHD1, HHIP, ZNF716, SLC16A4, PTK6, KATNAL2, SHC3, KRT20, CCR4, ARSI, ADGRL2, MAGEA10, INTS13, TRMT9B, METTL4, EVC2, MTMR11, PRXL2A, NOG, LY6G6C, CFH, SGCE, BICDL1, SAA2, SPATA21, CTHRC1, CHST1, ZNF320, DRC10, RIMS1, CCDC110, RBM24, PRKCB, SEC61A2, NRIP3, SRMS, CA9, GBGT1, UTRN, IGF2R, NIPSNAP3B, KRT6B, BMPER, ZNF547, PDXDC1, CACNG6, PHYHIPL, MTUS2, ABHD5, ALPG, TFAP2E, RPL22L1, RP1, ISM1, LY6E, IRX3, SIRAL2, TMEM151B, PPP1R36, SOD3, SLC8A1, PDGFC, S100P, LIN28B, CFAP91, DPP4, PLA2G4F, GABBR1, INSYN2B, FIGN, STARD6, NECAP2, TTC23L, NUDT19, MEIS1, GSTA4, GPAT2, BMP6, PRKCD, RBPMS2, EVC, CA12, EIF2S3B, ATP9A, PADI2, CSNK2A3, H3C3, GNB3, FAM3B, RGS16, THNSL2, LOXL4, CYB5A, LGALS8, ATP6V0A4, CYYR1, EGFLAM, RNF175, PRDM6, SSTR2, SKIDA1, YAP1, SCNN1G, SH3GL3, ATP1B3, RGS9, TRIM31, SH3PXD2B, ERC2, PABPC3, OR7C1, RECQL, NKD2, TENM1, CARD6, AKT3, LRP4, LRRC15, RPS15A, TMTC1, ANK1, ADGRV1, FLI1, OLFML2B, LCTL, POLR2J3, TUBA1A, CCNB3, CDKAL1, ZNF552, RPL13A, UNC5C, ETNK2, RINL, PIK3AP1, MMEL1, HSPB2, IL20RA, YPEL1, RUNDC3B, LHX2, TMEM255B, PI3, ATAD3C, CTTNBP2, PDLIM4, PAGE2B, PCDHAC2, COL1A2, FBXO2, PCDH18, KHDC1L, LRRC32, LOXL3, ITGB2, MAGED4B, NFIX, DNAH11, PRRT3, INHBA, MAP3K12, BMP4, ANO1, ZNF667, MYO5A, SPINK7, CDK14, TNFRSF1B, CCDC33, NNMT, CRYAB, VSIG2, NPAS2, AASDHPPT, NGF, AKR7L, DAPK2, RHBG, RCOR2, DENND2B, ARHGAP21, MDK, CHIC2, RTN1, CCDC190, KIFAP3, PPIAP40, FAM9C, KHDRBS3, ZNF676, SFRP1, ZNF462, HBEGF, IL36G, OTOA, NACAD, LAMB4, SPARC, RAB39A, SOCS1, DCUN1D2, PNMA8A, BATF2, BTBD16, CAMK2B, BARX2, KLHL32, BBS12, DYRK4, CARD14, NKX6-1, CCDC181, KRT14, CFAP107, ANKDD1A, ERP27, ZSCAN30, CDKL4, LCE1F, MCF2, CYTH3, COL14A1, REN, FMNL2, B3GALT1, UNG, BMERB1, RGS5, ABHD2, SPINK4, NR3C2, IL36R, ITPRIPL1, LUM, TREML2, MGARP, LBH, HMCN1, STC1, PLSCR2, CILP2, CD34, LETM2, HEY1, DSG3, SIDT1, FILIP1L, CEACAM1, SARDH, ALK, SIRPB1, GABBR2, MOV10, CYP1A1, KCNK2, SLC7A2, UNC5A, RASGEF1B, CABLES2, TREM1, PYHIN1, CAPN13, NCALD, MAPK8IP1, GARIN1A, NPAS3, EXOG, DGKB, PRR9, LZTS3, IRS4, CALCRL, PCDHGA4, EPB41L3, ZMAT1, TSPAN8, KIF25, DOCK4, KISS1, NOL9, S100A10, STAB1, ALDH5A1, ITIH5, ZNF454, OPTN, TXK, RBP5, SATB1, PTH2R, ARL10, DOC2B, VWA2, TOP2B, TNNI2, HSPA2, RASL11A, HYDIN, SLC2A14, TRIM58, TNFSF18, AMOTL1, APLP1, TMPRSS13, C10orf67, ANKRD1, NDNF, HFE, NPM2, MBNL3, DIO2, GDI1, GPRC5B, FGF13, AKR7A3, POU2AF2, EGFR

Column: 41467_2024_54246_MOESM3_ESM.xlsx-Numb_Low_vs_High-ensemblGeneId
Genes (1498): GLB1L3, FLNC, NRXN2, ARHGEF37, BRDT, CD274, BBS12, GDPD2, HPSE, CLIC4, FAXC, QKI, DBI, MTUS2, NAV2, GDF9, SOCS1, CNRIP1, CREB3L3, RPL29, BCL9, MAP3K5, SMARCD3, SAMD14, PRSS41, CILP2, LRRC15, FRRS1L, FAAH2, AKAP19, GABBR2, ITIH5, TRIM58, HSPA2, DRAXIN, YPEL4, NRIP3, APLN, SIK1, IQGAP2, BARX2, ETNK2, PLEKHS1, DSCAM, KDM4D, ABCA3, THNSL2, NPY1R, ADRA1A, ODAD4, NOD2, EXOC3L4, FSTL5, NR5A2, GPR150, DMGDH, DIRAS3, RAB7B, CHRD, HSPA6, PDE4D, SLC43A1, WDR77, GGT1, PLPP7, LMTK1, SCARF2, CXADR, ZFHX4, TMEM255A, INKA2, CFAP107, PTCHD3, EEF1AKMT4, SLC34A2, CERS3, TENM1, CMKLR2, COL6A3, RAC3, DPYSL2, ENPP2, TNNT2, EFEMP1, TNFSF12, POLR2J3, RPL39L, CCN2, VCAN, CCDC122, KIAA1755, TMEM151B, NIPSNAP3B, DIO2, YIPF7, MPP4, H3-7, NDRG1, PPM1N, TFDP2, VOPP1, SCNN1G, PLCD4, ZNF676, IDH1, BCL2L1, RIMS1, IL1RAPL1, KLK7, NRXN1, IGSF5, CCDC8, CDKL4, CYTH3, PLIN4, PLPP3, ANKRD20A1, HEY1, PPP1R18, CDK14, HHIP, CCR1, TCAIM, ZNF737, CYP27A1, EPB41L4A, SCN2A, CHP2, C1QTNF1, ZBTB7C, PLAC9, ZSCAN30, MAP1A, OGDHL, ASRGL1, DEMA1, PTPN14, HOPX, CCDC190, DPH3, NAALADL2, RGPD8, CCDC30, PEA15, CHIC2, IL1RN, WFDC2, DAPK2, IL36R, GJA5, CPNE2, HECW2, SIDT1, PAQR9, FILIP1L, MEIS1, GPX2, SYT11, ACP5, ATP8B1, MICU3, ADAMTS3, STC1, SEMA6A, PCDH18, MT1G, RAB6C, TM4SF18, COL8A1, CCDC71L, MKX, DUSP2, CLSTN1, CFH, PCDHGB4, KRT6C, SHC3, GLI3, SERPINB7, FLI1, PCDHGA6, THEM6, NCALD, GFRA2, AGT, POU3F1, SPINK4, KHDRBS3, PIGZ, MYCBPAP, VSTM4, CD74, CENPS-CORT, NCSTN, KIF25, PHF13, CORO1A, PCDHAC1, FZD10, ZNF578, FAM131A, CFAP46, NRG2, GAS6, GPR78, TREM1, ALPG, GPR173, C5orf63, DOCK4, SLC19A2, KIAA1958, RGS4, PPP1R14C, MAST2, FGFR1, MYH7B, TMBIM6, STS, EFHB, ZDHHC11B, SLC6A17, KCNJ5, GJA3, SPATA18, RHOU, TMC7, ADGRV1, MACF1, OR13A1, BPIFB1, DAND5, PCYT1B, MXRA5, RASGRP4, BICDL1, KLHL32, BMPER, PABPC3, LGALS4, CDKAL1, MSI1, SZT2, KRT6A, KIF17, MYO5A, VILL, RTKN, TENM4, GAGE10, E2F3, ASS1, CYP7B1, DCUN1D5, RBM47, ADAM11, SGPP1, GJC2, NEB, TRIM71, PLA2G4F, SLC35C1, PRLR, TMEM25, QRFPR, TNC, INHBA, TNF, PRKCB, HBEGF, PLA2G2A, KCNH4, PCDHA12, OLFML3, POU2F2, TGFB1I1, EFHD1, ACSL5, GNAZ, GPC2, BTG2, MRPS35, KIFAP3, NXPH2, ACER1, NBEAL1, CARD6, ROPN1, COXFA4L3, SOX21, ERP27, SH3PXD2B, CYBRD1, G6PC1, BMERB1, CCN5, STC2, CEACAM5, MELTF, ADGRA2, MAP3K15, NES, FGFR3, GAN, INSYN2B, ZSCAN12, ALDOC, MEIOC, MAB21L3, KIAA1614, CELF5, TMTC1, METTL4, PCDHB11, CIB2, TBXAS1, ACSL6, DYRK4, DNAH17, H2BC1, HUNK, OLFML2B, TMT1A, ZNF727, FOXA3, SATB1, DRAM2, ZNF208, CERS4, VWA3B, PYHIN1, MAPK8IP1, DDOST, MARCHF4, KCNN3, SLC16A7, MGARP, PDGFC, ARSD, EFEMP2, LGR6, STK32B, MGP, CIMIP5, SPMIP8, ADAMTSL3, SLC30A2, CA12, SETSIP, FADS2, COL16A1, CXCL17, DENND2A, JAM2, NKX6-1, TIAM2, TCEA3, ONECUT3, MMP11, NR4A3, H3-5, AEBP1, ABHD5, CAMK2B, RPL4, WHAMM, GRPR, SERPINB10, PRCP, LPCAT3, RND2, AKR1C3, GVQW3, CD6, IRF7, PPM1J, KRT20, AKR7L, CNTNAP2, RPL6, PRUNE2, DNAH11, BIRC2, ZNF266, SLCO5A1, KCNH5, NGF, TAF1L, HLA-G, GNB3, FLT1, COL14A1, PPP1R3B, ST8SIA1, NOG, CLEC2B, ADAMTS12, MAGEA12, TBC1D30, FHL1, C2orf81, CCNB3, LSP1, CREB5, ZHX1, S100A10, GPAT3, SLC16A4, RCOR2, HEPHL1, CLSTN2, NUDT19, TGFB2, RGS14, ZFP30, PADI1, PPP2R5B, POMT1, CXCL1, HMCN1, PCDHGB3, ETV1, NDNF, C12orf75, ARHGAP31, MAST1, AMOTL2, SCN9A, TCN2, BTBD16, RIPOR2, CAP2, ARMCX2, PDLIM4, HABP4, ATRNL1, GCNA, KSR1, SLC24A4, AKAP7, MMP3, SH2D2A, TMEM255B, BCORL1, RESF1, NAV1, SIRPB1, GLIPR2, LYZ, CLEC12A, LAT2, CTHRC1, MMAB, TMEM163, FLG2, TUBB2A, PLK2, IGDCC4, ZNF91, CEMIP, LRP2, HCLS1, LPL, EVC2, ZNF385B, LAMB4, FDXACB1, DAAM2, CFAP44, CLIP4, PTH2R, PDIA2, PIMREG, MOSPD1, RTN1, UNC5A, SLC25A3, COL11A1, YAP1, ZNF98, GNMT, KCNA7, CRB2, NACAD, ST3GAL5, DHRS4, GRK7, IQCJ-SCHIP1, IRX3, CALB1, FOXA1, OPRK1, TEK, LZTS3, RTBDN, RASGRF2, RARB, SLC8A1, ME3, VSIG2, KIF5A, PRRT3, FAM13A, OXTR, FIBCD1, SPTSSB, TRPC1, ACSM6, PPP1R14D, CALB2, MAML3, TEX15, MMP16, LAYN, CCDC181, LOC101059915, GIPC2, MEGF11, PEX5L, FMNL3, LIN28B, SERPIND1, THSD7B, FKBP1C, CGNL1, HOXC11, SLC16A6, CYP4B1, SGCE, IGF1, MAP1B, ATP5PB, ALDH3A1, INSYN1, ZNF660, AEN, RBPMS2, CTSE, SH2D3C, TM4SF1, GARIN1A, FNDC4, SLC17A7, KLHDC9, MOXD1, RASGEF1B, TIGAR, MEST, CDSN, WDR3, ILDR2, ALOXE3, PRSS23, FHAD1, ZC3H11B, CASP10, IL33, KRT14, MYO1G, PLCH2, VNN2, LHX2, FAM171A2, KCNH1, SARDH, CAPN13, LBH, FAM3B, RPL3, TNFRSF25, ARMCX1, IGSF10, DSG1, GDI1, PRR16, TNFSF18, LAMA4, PCDHAC2, SLC38A3, AVPI1, GPRASP1, RECQL, GRIA1, CXCL8, CXCL5, CAPN6, BCL2L14, APBB1, PPP1R36, INCA1, ZMYND12, HYDIN, CRTC3, PER3, ZNF547, RAPGEFL1, CITED2, SLFN12L, LUM, TMC4, TMEM200A, CCHCR1, ACP3, ADGRE2, CHST1, CDH13, ART4, HES2, GAGE12F, SOD3, IL10RA, ABLIM3, TUBB8, BMP4, PRICKLE2, SPATA31H1, P3H3, TTC23L, NR6A1, COLEC12, IGSF6, NFIX, ATP11A, CFAP58, INPP5D, PIK3C2B, NEGR1, MMEL1, MC1R, NPAS3, KCNJ2, FSTL4, GPRASP2, TMOD4, PEBP1, DRP2, TFAP2E, EVA1A, RBM24, PDXDC1, IRF4, MTARC1, WNT4, UNC80, TBX2, ACOT7, CDH17, NACA2, BATF2, ARGFX, KIF1B, RNF175, NRXN3, PIK3AP1, BOC, HTR1D, SLC25A52, ANKRD34B, ZFP42, COBL, PDE10A, RAB39A, CCL28, CCL27, CAND2, NNMT, IL32, SLC13A5, NKD2, KCNK2, STRA6, GALM, FAM219B, MNMIP1, LINGO2, SPEG, MAGED4, C1orf74, CAMK4, ZNF454, WDR72, PAK3, CIART, B4GALNT2, CCN1, TOB1, ANGPT4, NPAS2, CD38, KLK5, TUBA1A, SLC8B1, RP1, GMFG, DPYSL5, LRRD1, TTC6, USP6, NFATC4, ADRB2, GAPDH, EXOG, CCDC74A, VASH2, ITPR1, NAGA, PCDHGA4, ASH2L, TMPRSS4, TPM2, SLC16A2, LEMD1, TRAM2, ZG16B, LNX1, GXYLT2, C1QL4, VDAC1, LGI2, FNDC5, GABBR1, TSPYL6, DCAF8L2, BACH2, ZNF816, CLDN11, NIBAN1, KRT6B, CCNI2, SLC51A, SYTL3, WIPF3, THSD1, GATM, SLC6A14, TESMIN, JAKMIP2, CELSR2, DOC2A, STKLD1, ATP1B3, RAMP1, MXRA8, TCF24, FIGN, AKR1C1, NCAM2, TREML2, UQCRHL, MAGEA10, DGKB, BRPF1, RAPGEF1, EPB41L3, TEKT2, RGS5, SPRR2D, TNFAIP3, CNKSR2, PTGER3, WSCD2, RNF17, HAPLN3, TSPAN8, ZMYND10, TMEM221, EVC, LGALS8, RGPD3, TECTA, MGST1, GFPT2, DNAJB13, NRCAM, DSG3, AQP1, GALNT16, NPY4R, RUNDC3B, SLC29A4, AFF3, IAPP, FAM9C, MUC20, FGF13, PTPRM, UTRN, ASIC2, PID1, CPZ, LRRC75A, RDH12, S100A1, GLUD2, RGS16, CNIH2, CFAP74, SHROOM4, ZNF534, FYN, SULT2A1, PSG4, BAALC, ACSS3, AOC3, CSNK2A3, TNNT1, SEPTIN14, C5AR2, STK31, KIF3C, MBNL3, DENND2B, CACNA1D, GSTM3, SIGLEC6, ST3GAL3, RGMA, G0S2, BFSP1, OR8A1, ERVMER34-1, PCDHB2, POPDC1, TCP11L1, IGF2R, ATP8B2, GPD1L, OR7C1, GPM6A, FAM241B, TCEAL8, DCHS2, BMP6, RPS15A, RAG1, NLGN1, SEMA4D, THSD7A, VAMP5, PI3, HPS5, COL9A1, FAM174A, SPATA21, YBX2, HAP1, RPL13A, CD34, CDKL5, SEPTIN11, SGMS2, MDC1, ZFAND4, ENHO, WBP2NL, IL15, ELL3, NLRP3, PRKCD, TMSB15A, KHDC1L, BST1, GULP1, TAL1, FOXP2, DHDH, TENM2, HPCAL4, PTK6, ADGRL3, CCT6B, MAP2, RBP5, SGIP1, PRDM6, ZNF679, SOX6, LY6G6C, RGS9, LAT, RIMS3, ZNF320, TXK, SEMA3A, CPS1, IFI44, TMEM132B, PCDHGA2, IL36G, PLGRKT, DDIT4L, KCTD7, PCDHGA1, MAGEA1, OTOA, ADAM12, TM7SF3, CALCRL, LYN, CTTNBP2, MET, IRS4, EGFR, ZNF888, KALRN, KCP, RAET1L, SHF, H3C12, ASIC1, HOXC13, CCDC110, ZNF667, SERPINA1, AFAP1L1, WDR17, IHO1, ZNF552, PMEL, ELOVL2, VSNL1, LOXL3, ACTN2, NOS1, CXCR4, SAA2, FBXO44, SKIDA1, ATAD3C, GABRP, DMRT2, DSC1, INTS13, OPTN, DCLK1, WNT16, NPM2, ATP6V0A4, GPR176, C11orf71, MOGAT1, LRAT, TAS2R30, SLC2A14, EEIG2, MYO1F, B4GALNT1, WFDC13, EGFLAM, ZDHHC11, KLHL35, SDR9C7, PRKCE, ATP13A4, ZFPM2, LIMD2, TCF7, IFTAP, KATNAL2, VGF, MYH15, MOV10, ZNF835, WFDC1, COL6A2, UBE2L5, CTAGE1, SRSF12, GUCY1A2, TNFRSF1B, FAM162A, DRC10, AFDN, MYH10, PBX3, RAB6D, SRPX, FGF5, DYNC2H1, SVEP1, SAA1, PLA2R1, ISL1, REEP2, FAM171A1, FBXO39, KCNG3, UPK1A, THBS2, ARL10, CD200, ZBTB1, FBXO2, SLC30A4, RUBCN, FABP6, SEMA3D, ACTBL2, MAD2L2, CES3, ZNF304, SOX2, FABP4, ACVR1C, FBP1, ZNF662, GGT6, BCAS1, S100P, MORN3, NR1H3, TUBA3C, KIF1A, NDST3, SLC25A16, DLX2, ITGB3, HNRNPA1L3, CFAP20DC, BMP3, SRR, ANKDD1A, SPTBN4, MBD1, IL20RA, GREP1, UNC5C, KIAA1328, NPFFR2, HKDC1, NECAP2, POU2AF2, SRPX2, ABCA8, LY6E, SYT8, PCDHGA10, MYPN, ESR2, DNAH6, FAM221A, MAP3K12, ST8SIA6, GSN, IER3, UCHL1, ASTN1, SBSN, TMEFF1, SHISA9, SYCP2L, GPR63, APBB2, CYP1A1, C10orf67, TICAM2, ALK, SCHIP1, SNX31, TMEM74, VNN1, LAMC3, JPH4, DDAH2, NXPH3, NAV3, GCHFR, PDZD4, AKR1C2, PHYHIPL, BTNL9, MCUB, FN1, SLC38A5, HEYL, CCR4, GTSF1, RAB3B, PGAM4, STARD6, VWA2, MESP2, RASSF4, MME, ZMAT1, AKAP12, ZNF586, CRMP1, PDGFRA, SLC47A1, SPATA12, PWP2, GAREM2, PRSS35, POLN, LOC102724334, PYROXD1, NOL9, CIMAP1C, LOXL4, YPEL1, ERC2, ARMH4, MAGEF1, SIGLEC15, CD96, DPP4, ATP8A2, RGS7, HOXD10, MMP19, IFI6, CHD5, MTMR11, ZNF100, LPA, DUSP9, SESN1, SLC4A9, ABCC5, EIF2S3B, CLCA4, CABLES2, SCML2, LRP4, NOX4, ZNF462, ZXDB, CCDC144A, GRIK5, MS4A4A, CFAP91, MLLT11, BEX1, ISM1, GPAT2, CBLN2, ANK2, VANGL2, TMEM145, CA2, CYB5A, CDH7, RETSAT, ROS1, CCBE1, LRRC34, SEMA6B, DHRS2, FAM43B, SLC27A5, FAM120C, PRR9, ARSI, RASL11A, SPARC, DSC2, RBP1, C4BPB, STAT6, CACNA1A, PCDHGA5, GPR162, TMPRSS3, NR3C2, SLC4A8, TBX15, PRKN, LRG1, PLEKHG5, AGR2, CCDC33, MB, ABCC2, CPE, ITPRIPL1, C18orf54, LYST, MICAL1, CREG2, MTTP, PCDHB14, RCAN2, ASAP3, ANG, LURAP1, PPM1E, LCE1F, DIO3, ST3GAL6, STK32A, NUAK2, ZNF556, PAGE2B, ANKRD1, SLC2A9, SERAC1, MSMB, MCF2, PLEKHG4B, TBC1D32, TENM3, DCUN1D2, PNPLA4, SLC10A4, TMPRSS13, KLRK1, GRM8, KIF9, ZC3H6, B3GALT1, FAM184A, CYYR1, ABHD2, NRK, TG, BEX2, SFRP1, CEACAM1, RHBG, TRPC4, MGAT4C, SRMS, FGD1, VXN, CYP1B1, MRAS, FAM167A, TMEFF2, KCNQ5, STAG3, POU4F1, GBGT1, CACNA2D4, ATP9A, TEX30, PDLIM3, CST2, RPEL1, H3C3, TMEM169, HTRA1, FGD3, PURG, TTYH1, COL1A2, WWTR1, ABCA6, ERBB4, MAP4K4, SSTR2, MAGEA9, FRG2C, CHST6, NLGN2, ITGB2, PSG5, PNMA8A, ELMOD1, CAPZB, DNAJC12, CRAT, ZNF675, SH2D5, CLHC1, SHROOM3, GNAI1, PIK3R3, RGCC, SAMSN1, SRL, S100A7, REN, SYTL5, SIX3, UBXN10, COL26A1, PSMB9, ADORA1, TRMT9B, TUBA4B, SLAMF7, CDK3, CRYAB, APOBEC3A, SULT4A1, TOP2B, MAP4K1, RUNX1T1, ADAMTS19, CHRDL1, PRRT2, LHFPL2, PLSCR2, GNPNAT1, RASGRP2, MAGED4B, HMSD, HSPB2, CD40, SOX15, BCL6, SELENON, SH3GL3, SPINK7, MFAP5, TGM2, C8orf33, CKMT1B, SLC30A8, LCTL, TP53AIP1, DCBLD2, ZNF821, USP51, RYR3, PDE11A, RGS20, PDE8B, KCNMA1, GPRC5B, MFSD12, CHST7, ERMP1, S100A5, LRRN4, STAT4, GALNT6, SYN3, DDX11, SLC68A1, F2R, PADI2, SEC61A2, RPL12, KBTBD3, ITGB8, PCDHGA8, ADGRL2, AMOTL1, LYPD3, ANK1, ANO1, CDC25B, FSD1, RPS26, SPATA6L, HRK, TSPAN11, KIF4B, SLC47A2, CDH18, RHEBL1, MEF2C, SMO, CP, RPL22L1, SP140, CARD14, ETFA, PHACTR1, ECM1, TAS2R10, AMZ1, RAD51AP2, DYSF, LMNTD1, LRRC32, RRAD, HS3ST3B1, MS4A10, MFSD2B, APLP1, CHRNB1, CA9, DOC2B, AKR7A3, ISG20, CCDC163, DACT3, WDTC1, MCTP1, MYO15B, FAM124A, BMX, USP14, PCP4L1, IFI27, RHBDL2, UNG, SLC1A4, CNN1, TNFRSF11B, OVGP1, HFE, FSIP2, PTPRZ1, ZC4H2, CATSPERZ, TMEM130, GPR146, HOXA13, ALDH5A1, CACNG6, ARHGAP21, AKT3, CREBL2, PRXL2A, CDO1, ZNF480, SLC29A3, KCTD12, TRPC3, C2, GNAL, STAB1, ELOVL4, AP1S2, BRSK1, TENT5C, ZNF716, TF, MDK, IRF8, PKD2, ROBO2, ST6GALNAC3, SIRAL2, TWF1, SLC9A4, SLC7A2, TNFRSF19, SLC7A11, BAG1, PPP2CB, FOXL2NB, FKBP1B, PCDHGA3, PADI3, CDH26, CABYR, SERPINA3, COL1A1, SV2A, TRIAP1, LYNX1, KIRREL3, TFDP3, IL12RB2, IFI44L, POPDC3, KISS1, CCDC74B, SLC6A1, RFESD, TRAK1, CTSH, AASDHPPT, NYAP1, LETM2, APBB1IP, LRRN4CL, CPA4, EIF4B, GSTA4, RGS2, PLEKHH2, SCN4B, HTR2C, AS3MT, FMNL2, ADGRF3, SPIN4, MDH1B, ESAM, PPIAL4G, NADSYN1, IL11, RCSD1, TNNI2, HS6ST3, GFAP, HTRA3, MEX3B, GPR75, ANKRD30B, TRIM31, SLC9A9, CHSY3, GPC5, SLC6A20, RINL, RNF145, SLC13A3, TCEAL2, POU6F2, CFP

Column: 41467_2024_54246_MOESM4_ESM.xlsx-RT4-Numb-KD_vs_Ctr-KD-geneSymbol
Genes (404): MOB3C, ALAS1, SLAMF7, EFNB2, LTBP1, DENND5B, CDK6, NR3C1, LIPH, SLC6A8, RHBDL2, DDIT4, HS3ST5, MTMR2, DENND2D, SEMA3A, P2RY2, HOPX, NOL4, WNT11, C19orf33, SFN, ANKDD1A, GLDC, LUZP2, ANXA8L1, LGALS4, IVL, DCLK3, ATXN1, PCDH7, PWWP3B, GJB4, LCN2, DHRS2, ISL2, ZNF185, SLC44A4, GLCCI1, ACOX1, CCR1, GJB5, OVGP1, LRRN1, ST3GAL4, FSTL1, ZNF678, CACNG4, KCNH7, NPNT, ANGPTL4, TYSND1, SLC60A1, NT5E, GPX2, SOX2, GSTA1, ALCAM, RHOBTB3, NOVA1, FIGN, GRB14, DCDC2, H2AJ, NEBL, S100A4, SHTN1, TMTC1, IL9R, CCN1, TMEM40, PSCA, FSCN1, GPC3, GSKIP, FILIP1, CNKSR3, SLC8A1, DGKA, LAD1, CDC42EP5, TTC22, MYL9, CBLC, WTIP, LPXN, FTL, BMP3, ABCB11, PAPSS2, PTGES, KCND2, NBEA, CSTB, PRICKLE1, CDK14, PLCXD1, KCNT2, RIN1, APOL2, FLNA, EPB41L3, WNK2, MEF2C, ANXA8, RASGRP3, MSRB3, ESRRG, HOXD3, B3GNT3, CKB, HEY1, FABP5, ADORA2B, TGFB1, TWF2, COL5A2, TNFAIP2, SIM1, FREM2, FRMD5, SOX6, VEGFA, SPOCD1, AIM2, LBH, MAPK13, AQP3, IL1B, IL1A, HES4, MMP1, TAGLN2, ADGRL2, NAALADL2, AGMO, CYB5R2, ALDH3A1, LDHA, MACC1, JCAD, NFIB, NRG4, CFB, PTPRQ, PTK2B, FN1, SLC9A4, S100P, CXCL10, HSPE1, GJA1, NLGN4X, CFI, NEB, S100A14, TLR7, COL3A1, KITLG, CLCA2, TMPRSS4, PYGL, PTK6, NLRP1, LRP1B, RHBG, PDE7B, HIPK2, HSD17B2, KCNN4, DNAJB4, IRAK2, CST1, GBP6, OVCH2, ADIRF, STC2, CDH26, S100A9, ONECUT2, CD9, CBX5, CRHR1, ASS1, PLK2, MVP, HSPB8, LMO7, FBXO27, ORAI3, HCAR2, TNRC6C, ALDOC, UTRN, GMFG, BST2, KIT, PIM1, KRT13, COL12A1, RASSF10, MYRIP, COL24A1, C3, SPRR3, EYA4, BEND7, MLKL, OAS1, SYBU, RHOBTB2, CRISPLD2, DEPTOR, ZP3, DCLK2, EPHA7, STXBP6, AKR1B1, STXBP5L, EPHB6, FCRLB, ERC1, STEAP4, CP, PRELID1, TCF4, PLIN2, GPR85, MTFP1, ADAMTS5, NGEF, PALLD, CREB5, SEMA3E, SORBS2, CATSPERB, GULP1, VEGFC, MYO3B, M6PR, BTBD16, LMO3, SPP1, KCNK5, COX7A2, SERPINE1, GJB2, UBALD2, CTSF, HILPDA, CYP1A1, CHCHD4, HCAR1, MB, ANKRD1, GJB6, PCDH10, SHANK2, IPCEF1, PCDH18, EFNA5, FAM156B, PGF, GREB1L, SDCBP2, EPDR1, SQOR, ERBB4, IGFBP4, RTN2, OLR1, LONRF2, SLC16A7, HAVCR1, ELAC2, FBN1, NLRP7, LYPD3, DIO2, OASL, PLA2G2F, SLCO4C1, CAPNS2, DUSP9, SLC1A3, WNK3, FREM1, MMP13, HMOX1, SLC4A4, TMEM265, ARHGEF17, NSF, ALDH3B2, CTNNA3, ACSL5, JUN, GNA15, SHROOM3, MRNIP, FABP4, NDRG1, FILIP1L, EREG, IGDCC3, MYLK, EIF4EBP1, OPN3, CCDC85A, VEPH1, MX2, PFKFB4, NRP1, EFEMP1, DUSP8, SULT1A3, TXNRD1, APOL1, SLC16A5, TSPAN1, KRT20, ELOVL2, MAL, NREP, ADCY2, PLP2, GAS2, TFPI, TNFRSF19, DGAT2, THSD7A, ADAM22, CKMT1B, TINAGL1, AATF, C2orf72, LGMN, ADAMTS19, RHCG, KCTD11, HCAR3, NKD2, TRNP1, SPG21, ADCY9, MEX3D, VTCN1, CNTNAP3, CELSR3, FGFBP1, CRISP3, FUT9, PPARGC1A, FOXRED2, NUMB, ARSJ, RAPGEFL1, VGLL3, SIAE, CTSE, CREG2, PGM2L1, SYNPO2, NR1H3, NRK, MAP2, CYP2S1, BCAS1, UAP1L1, PTPN21, GOLPH3L, NRG3, FER1L6, MISP, CLDN1, ANXA3, MMP28, CAV1, ACSS1, FAT4, PKP1, SYT10, CYP24A1, BMPR1B, MALL, ACTG2, DHRS9, MDFI, ALDH1A1, TNS4, HEG1, PAK6, RNASEH1, FJX1, CA9, ODAM, SPINK1, IL1RN, GSDME, SH3TC2, SPINK5, TRIM31, FAT3, CTNNA1

Column: 41467_2024_54246_MOESM4_ESM.xlsx-RT4-Numb-KD_vs_Ctr-KD-ensemblGeneId
Genes (403): APOL1, MALL, SLC16A7, NKD2, PTPRQ, FJX1, TLR7, TRNP1, ERBB4, DGKA, CBLC, COL5A2, DCLK3, MMP1, COX7A2, S100A4, CKB, SLC8A1, ALCAM, TFPI, ZNF678, GMFG, OASL, ODAM, MX2, CFI, RHCG, GOLPH3L, LYPD3, STC2, HEY1, FREM2, HOXD3, CA9, CACNG4, CYP1A1, HES4, KCNK5, MYL9, WTIP, STXBP6, TSPAN1, HOPX, PGF, ALDH3A1, MEX3D, BMPR1B, ATXN1, M6PR, CATSPERB, MYRIP, CRHR1, ARHGEF17, TAGLN2, ELAC2, NSF, NLRP7, SQOR, VEPH1, CREB5, KCNN4, RAPGEFL1, FIGN, HCAR2, IL1B, CYP24A1, STEAP4, SOX2, WNT11, COL24A1, IVL, NOVA1, BST2, SLC6A8, FBXO27, NRK, LRRN1, EPHB6, CAPNS2, DENND2D, ADAM22, RASSF10, CTNNA3, LBH, MACC1, ANKRD1, FCRLB, FILIP1L, KRT13, LDHA, FSCN1, SHTN1, IGDCC3, SLC9A4, SORBS2, FREM1, LMO3, ELOVL2, SLAMF7, ADAMTS19, UBALD2, DNAJB4, ADGRL2, EPB41L3, EFNA5, PLP2, ACTG2, GPR85, HSPB8, RTN2, NDRG1, MSRB3, MDFI, KIT, PDE7B, IL1RN, SIAE, TCF4, DCLK2, CRISPLD2, CXCL10, EFEMP1, AIM2, SEMA3A, TWF2, FABP4, SLC60A1, SPINK1, EPHA7, SLC1A3, TNFRSF19, CKMT1B, NEBL, SH3TC2, TYSND1, DUSP9, B3GNT3, LRP1B, BCAS1, ANXA8L1, CDC42EP5, PGM2L1, HCAR1, C19orf33, IL9R, MRNIP, ALAS1, ANXA3, BEND7, SPP1, NUMB, SIM1, DENND5B, SYNPO2, GRB14, PLCXD1, DHRS9, CTNNA1, THSD7A, PALLD, SERPINE1, GLDC, SYBU, CRISP3, KCTD11, AATF, JUN, HS3ST5, HCAR3, ADORA2B, ASS1, WNK2, GAS2, FRMD5, ACSS1, IL1A, NFIB, ISL2, LCN2, MMP13, LGALS4, S100P, CTSF, ACSL5, FAT4, LAD1, SOX6, IGFBP4, CELSR3, FAT3, MTFP1, MVP, DCDC2, S100A9, LGMN, FN1, LUZP2, PCDH18, MEF2C, NRP1, ADCY9, GJB2, COL12A1, CYP2S1, PSCA, TNFAIP2, GBP6, GJA1, TGFB1, BMP3, PWWP3B, PLA2G2F, PYGL, TMPRSS4, AKR1B1, KCND2, FUT9, CDH26, OLR1, AQP3, FGFBP1, VEGFA, BTBD16, CREG2, RASGRP3, HIPK2, DIO2, RHOBTB2, KCNH7, ONECUT2, CFB, STXBP5L, HEG1, NOL4, FER1L6, CBX5, CHCHD4, NPNT, PCDH10, CNKSR3, PTGES, TRIM31, NAALADL2, GLCCI1, MISP, NLGN4X, TMEM40, TINAGL1, GULP1, HMOX1, SHROOM3, EREG, SDCBP2, OPN3, ERC1, TMTC1, MYLK, SLCO4C1, HAVCR1, CCN1, NRG3, LMO7, ST3GAL4, DDIT4, GPX2, SULT1A3, TTC22, KRT20, MAL, ANXA8, FSTL1, GPC3, HSD17B2, ZNF185, C2orf72, MTMR2, ALDOC, ACOX1, C3, VTCN1, OVCH2, GJB6, EPDR1, MOB3C, FTL, ZP3, NRG4, GSDME, CLCA2, FABP5, EYA4, SEMA3E, SLC44A4, NT5E, SHANK2, CCDC85A, RHBDL2, H2AJ, ADAMTS5, TNS4, MAP2, SFN, TXNRD1, SPRR3, NREP, UTRN, AGMO, NBEA, MLKL, CP, FBN1, ORAI3, PRICKLE1, LIPH, NGEF, MYO3B, CYB5R2, PTPN21, DEPTOR, MB, FOXRED2, GSKIP, DHRS2, FLNA, TMEM265, HSPE1, LONRF2, CSTB, S100A14, SPINK5, ANGPTL4, ADIRF, P2RY2, CDK14, FILIP1, PTK6, CST1, COL3A1, SLC4A4, SLC16A5, HILPDA, OAS1, PKP1, GSTA1, CD9, NR3C1, GNA15, LPXN, JCAD, KITLG, CNTNAP3, PPARGC1A, ARSJ, ESRRG, UAP1L1, FAM156B, TNRC6C, PIM1, PTK2B, OVGP1, ALDH3B2, PRELID1, IPCEF1, GJB5, SPOCD1, CTSE, PLIN2, PCDH7, CAV1, MAPK13, ADCY2, NEB, NLRP1, PLK2, DUSP8, ANKDD1A, CDK6, PAPSS2, RHOBTB3, GREB1L, RHBG, IRAK2, SPG21, SYT10, ALDH1A1, CCR1, WNK3, VGLL3, EFNB2, DGAT2, LTBP1, MMP28, KCNT2, RIN1, ABCB11, EIF4EBP1, RNASEH1, VEGFC, APOL2, CLDN1, GJB4, NR1H3, PFKFB4
